Paper: PMC11460468
Gene lists read by software from the paper's tables and supplementary files (Rummagene). Names were converted to human gene symbols, whatever the organism studied; row order is not kept.

Column: mmc1.docx-2-Antibody
Genes (5): APC, FHL2, MMP7, MYC, TRIM63

Column: mmc2.xlsx-LC-MS-Unnamed_12
Genes (569): AARS1, ACO2, ACP1, ACSL3, ACTB, ACTG2, ACTN1, ACTN4, ADH5, ADRM1, AHCY, AHNAK, AHNAK2, AHSA1, AIMP1, AIMP2, AK2, AKAP12, ALDOA, ALYREF, ANP32A, ANP32E, ANXA1, ANXA11, ANXA2, ANXA5, APC, APOA1, APOC3, ARF3, ARF4, ARHGEF28, ASNS, ATAD3A, ATIC, ATP1A1, ATP5F1A, ATP5F1B, ATP5F1D, ATP5ME, ATP5PO, ATP6V1A, BAG2, BANF1, BCKDHA, BCKDHB, BCKDK, BLM, BSG, BUB3, C18orf63, C1QBP, C4A, CALM3, CALR, CAND1, CANX, CAP1, CAPN2, CAPNS1, CAPZA1, CAPZB, CAST, CAT, CAV1, CAVIN1, CCAR2, CCT2, CCT3, CCT4, CCT5, CCT6A, CCT7, CCT8, CD44, CD63, CDC37, CDK2, CDK5RAP2, CENPI, CEP44, CFL1, CHMP4B, CKB, CLIC1, CLIC4, CLTC, CNN3, COG3, COX4I1, COX5A, CPNE3, CRIP2, CS, CSE1L, CSTB, CTSD, CYB5R3, DARS1, DBT, DCD, DDX39A, DDX3X, DDX42, DDX5, DHX9, DLD, DLST, DSC1, DSG1, DSP, DST, DSTN, DUT, DYNC1H1, DYNC1I2, DYNLRB2, EEF1A1, EEF1B2, EEF1D, EEF1G, EEF2, EIF2S1, EIF2S2, EIF2S3, EIF3A, EIF3B, EIF3CL, EIF3F, EIF3G, EIF3K, EIF4A1, EIF4A3, EIF4H, EIF5A, EIF6, ELOC, EMD, ENO1, EPRS1, ERICH3, ERP29, EWSR1, EZR, FABP1, FABP5, FASN, FHL2, FKBP4, FLNA, FLNB, FLNC, FSCN1, FUBP1, FUS, FXR1, G3BP1, GAGE1, GAGE2A, GALNT17, GANAB, GAPDH, GARS1, GART, GDI2, GIGYF2, GLO1, GLUD1, GMPS, GNAT3, GOLGA4, GON7, GOT1, GOT2, GPI, GSN, GSS, H1-3, H1-5, H2AC20, H2BC21, HADHA, HADHB, HBB, HDGF, HINT2, HLA-A, HLA-B, HM13, HMGA1, HMGB1, HMGB2, HNRNPA0, HNRNPA1, HNRNPA2B1, HNRNPC, HNRNPD, HNRNPF, HNRNPH1, HNRNPK, HNRNPM, HNRNPU, HNRNPUL1, HPRT1, HSD17B10, HSP90AA1, HSP90AB1, HSP90B1, HSPA1B, HSPA4, HSPA5, HSPA8, HSPA9, HSPB1, HSPD1, HSPE1, HSPH1, IARS1, IARS2, IGF2BP1, IGLL5, ILF3, IMPA1, IMPDH2, IPO5, IPO7, IQGAP1, ITGB1, IVD, JUP, KARS1, KHDRBS1, KHSRP, KPLCE, KPNB1, KPRP, KRT1, KRT10, KRT13, KRT14, KRT16, KRT17, KRT18, KRT2, KRT5, KRT77, KRT78, KRT8, KRT82, KRT9, LAMP2, LARS1, LDHA, LDHB, LGALS1, LMNA, LMNB1, LRRC59, LTF, MAGEA4, MAGOH, MAP4, MAPK1, MAPRE1, MARCKS, MAT2A, MATR3, MCM2, MCM3, MCM4, MCM5, MCM6, MDH1, MDH2, MIF, MIS18A, MLYCD, MRPL14, MRPL16, MRPS7, MSN, MT-CO2, MVP, MYH10, MYH11, MYH9, MYL12B, MYL6, NACA, NAP1L1, NARS1, NASP, NDUFA13, NDUFS2, NELFA, NME1, NME2, NONO, NOP2, NPM1, NQO1, NUCLEOLIN, NUP50, OGA, OIP5, P4HB, PA2G4, PABPC1, PAFAH1B1, PAICS, PARK7, PCBP1, PCBP3, PCMT1, PCNA, PCNT, PDCD5, PDCD6IP, PDHB, PDIA3, PDIA4, PDIA6, PDLIM7, PFN1, PFN2, PGAM1, PGAM5, PGD, PGK1, PGM2, PGRMC1, PHB1, PHB2, PHGDH, PIP, PKM, PLEC, PLIN3, PLS3, POLDIP3, PPA1, PPIA, PPIB, PPP1R13L, PPP2CA, PPP2R1A, PRDX1, PRDX3, PRDX5, PRDX6, PRKAR2A, PRKCSH, PRKDC, PSAT1, PSMA4, PSMA5, PSMA6, PSMA7, PSMB1, PSMC1, PSMC3, PSMC5, PSMD11, PSMD2, PSMD4, PSME2, PTBP1, PTGES3, PXN, RAB1A, RAB2A, RAB5C, RAB7A, RAC3, RACK1, RAD23B, RAN, RANBP1, RAP1B, RARS1, RBBP7, RBIS, RBM14, RBM46, RCN1, RDX, REEP5, RHOC, RNH1, RPA1, RPL10A, RPL11, RPL12, RPL13, RPL14, RPL15, RPL17, RPL18, RPL18A, RPL19, RPL22, RPL23, RPL23A, RPL24, RPL26, RPL27, RPL27A, RPL28, RPL29, RPL3, RPL30, RPL31, RPL32, RPL34, RPL35, RPL36, RPL36AL, RPL38, RPL39, RPL4, RPL5, RPL6, RPL7, RPL7A, RPL8, RPLP0, RPLP2, RPN1, RPN2, RPS10, RPS11, RPS12, RPS13, RPS14, RPS15, RPS15A, RPS16, RPS17, RPS18, RPS19, RPS2, RPS20, RPS21, RPS23, RPS24, RPS25, RPS26, RPS27A, RPS27L, RPS28, RPS29, RPS3, RPS3A, RPS4X, RPS5, RPS6, RPS7, RPS8, RPS9, RPSA, RTN4, RUVBL1, RUVBL2, S100A10, S100A9, SARS1, SCYL2, SDHA, SEC61A1, SERBP1, SERPINB12, SET, SFPQ, SLC1A5, SLC25A12, SLC25A3, SLC25A5, SLC25A6, SLC3A2, SLC7A5, SND1, SNRPF, SPRR2D, SRI, SRP9, SRPRB, SRRM2, SRSF2, SRSF3, SRSF6, SSBP1, SSR3, STIP1, STMN1, STOML2, STRAP, SUB1, SUCLG1, SYNCRIP, TAOK3, TARDBP, TARS1, TBL2, TBX20, TCEA2, TCP1, TFCP2, TFG, TIMM44, TIMM50, TKT, TLN1, TMED10, TMEM109, TMEM33, TMPO, TOMM22, TOMM40, TOP1, TPD52L2, TPI1, TPM3, TPM4, TPT1, TRIM21, TRIM28, TRIM63, TUBA1A, TUBA1C, TUBB, TUBB4B, TUBB6, TUFM, TWF1, TXNRD1, UBA1, UBA2, UBAP2L, UCHL1, UPF1, UQCRC1, UQCRH, USO1, USP14, USP5, USP6NL, VAMP3, VARS1, VAT1, VCL, VCP, VDAC1, VDAC2, VIM, VMA21, VPS35, WDR1, XRCC5, XRCC6, XRN2, YBX1, YBX3, YWHAB, YWHAE, YWHAG, YWHAH, YWHAQ, YWHAZ, ZNF207

Column: mmc2.xlsx-Hitpredict-Unnamed_2
Genes (220): A1CF, ABI1, AHR, AKIP1, ALMS1, ALX4, AMER1, AMOT, APC, ASH2L, ASXL2, ATF1, ATF3, ATL1, BAG5, BANP, BAP1, BARX2, BBX, BIN1, BMI1, BMP2K, BMPR2, BORA, BRCA1, BRMS1, BTF3, BTG3, CAND2, CAPZB, CARD8, CCAR1, CDC42EP4, CFTR, CHEK2, CNOT1, CNOT2, CNOT3, CNOT6, CNOT7, CNOT8, CNOT9, CPLX3, CREB1, CSK, CSN2, CYLD, DAPL1, DCP1A, DEAF1, DOK4, DRC4, DSN1, DTX2, E2F1, E2F2, E2F3, E2F4, E2F7, E4F1, ECH1, EEF1A1, EGFR, EGLN3, ELF1, EMSY, EP300, EP400, EPC2, ESR1, EYA3, EZH2, FHL1, FHL2, FHL3, FOXK1, FOXK2, FOXO1, FOXP1, GABPA, GATD1, GLIS2, GLYR1, GMEB2, HCFC1, HCK, HIF1A, HIPK1, HIPK2, HSPB2, ID3, IER3, IGFBP5, IKZF1, IKZF4, IL16, INCA1, ING1, ING2, ING3, JUN, KANK2, KAT5, KIAA1217, KIF5B, KLF12, KNL1, KPRP, LDLRAP1, LPP, LRIF1, MAP10, MBNL1, MCM2, MCM7, MDM2, MEAF6, MILR1, MISP, MITF, MORC4, MRTFA, MRTFB, MTCH2, MTUS1, MYC, MYCN, MYT1, NACC2, NBPF6, NCOR1, NCOR2, NFAT5, NFIC, NFYC, NPAS2, NRF1, NUFIP2, ODAM, PALS1, PARP1, PATJ, PBX2, PBX3, PHB2, PHC3, PHF1, POGZ, PPP1R3A, PRDM6, PRR5L, PUF60, QSER1, RAI2, RBM27, RBM5, RBMS1, RCOR1, RCOR3, REL, REV1, RFX1, RFX3, RGPD5, RIBC1, RUNX1, RUNX2, SAP30, SAXO1, SAXO2, SCNM1, SCYL3, SFPQ, SIN3A, SIN3B, SIX5, SLU7, SMAD2, SMAD3, SMAD4, SNAI1, SOX30, SP1, SP2, SP3, SP4, SPEN, SPHK1, SPHK2, SRF, STAT3, SUDS3, SUZ12, TBL1X, TES, TGFB1, TOB1, TOX3, TRAF6, TRAT1, TRIM28, TRMT61A, TXNRD3, UBC, USF1, USF2, VTI1B, WAPL, WASHC1, WDR62, WNK1, WNK3, YPEL3, ZFR, ZMYM4, ZNF23, ZNF3, ZNF76, ZNF85, ZZZ3

Column: mmc2.xlsx-Hitpredict-Unnamed_12
Genes (8): APC, CAPZB, FHL2, KPRP, MCM2, PHB2, SFPQ, TRIM63
